Source: Rummagene, which extracts columns of genes from supplementary tables. Genes are given as human symbols even where the study used another organism, and not in the table's order.

Genes (290): ABCC3, ABCC4, ABLIM3, ACOT11, ADAMTS14, ADAMTS15, ADAMTS5, ADGRG1, ADGRG5, ADORA1, AIRE, AKAP6, ALDH2, ALKAL1, ALKBH5, ALOXE3, ANK1, ANKRD2, ANXA3, APOBEC2, AQP1, ARHGAP9, ARPP21, ASB13, ASB2, ASS1, ATP1A2, ATP1A3, ATP1B1, B3GNT5, BATF2, BCAN, BDNF, BEAN1, BFSP1, BMP2, C11orf87, C12orf76, C3, CAMK2A, CAMK2B, CARNS1, CASP7, CAV3, CAVIN4, CCL2, CCND2, CD79B, CDC42BPG, CDK18, CDKN1C, CEMP1, CFAP69, CHDH, CHIT1, CHMP4C, CHRM2, CHRND, CHRNG, CKB, CLCN5, CNTNAP3, COL4A1, COLEC10, CORO2B, CRACR2B, CREG1, CST6, CTSK, CXCL10, CXCL6, CXCL8, CYB5R1, DBH, DENND3, DES, DHRS3, DLL1, DMBT1, DMKN, DMPK, DNAJC18, DOK7, DPP4, DUOX1, DYSF, EBI3, EFHD2, EHD4, ENO3, ERBB3, EVI2A, EXOC3L4, F11R, FABP3, FAM117B, FAM151A, FAM20A, FAT4, FCRLA, FDXR, FEN1, FERMT3, FGFBP1, FGFR4, FIBIN, FNDC5, FOLR1, FOXO6, FRAT2, GAL3ST1, GALNT15, GMFG, GNAZ, GNB1L, GPR68, GRIK5, GSDMA, GUCY1B1, HAS2, HBEGF, HBG1, HBG2, HEYL, HIVEP3, HSD11B1, ID4, IGSF22, IGSF23, IL1R1, IL1RAP, IL34, IRX3, ITGA7, ITGB6, JAG2, JAK3, KCNAB2, KCNC3, KCNE5, KCNF1, KCNJ12, KCNN3, KCNQ4, KCTD4, KIF26B, KLHL30, KLHL41, KRT40, KRT80, KRTAP2-3, L1CAM, LAD1, LAMC2, LAPTM5, LGR4, LINGO1, LMTK1, LOXL1, LRATD2, LRRC74B, LRRN3, LRRN4CL, LUZP2, MAMDC2, MAMDC4, MAP1LC3C, MDGA1, MEF2C, MGARP, MLPH, MPP4, MPZL3, MYBPH, MYO5B, MYO7B, MYOZ2, N4BP3, NALCN, NCAM2, NDP, NGFR, NKX3-2, NOTUM, NTN4, NUPR1, OLFML2B, P2RX5, PADI2, PARP1, PCBD1, PDGFB, PDLIM3, PDZK1, PIK3IP1, PITX3, PKP1, PLXNA2, PNPLA5, POU2F2, PPL, PPP1R3E, PREX1, PRSS27, PSG1, PSTPIP1, PTGDR2, PTGDS, PTGES3L, PTHLH, PTPN7, PTPRR, PTPRU, RAPSN, RASGRF1, RASL10A, RASSF4, RASSF6, RDH10, RDH5, RIMBP3, ROBO4, RPE65, RPL22L1, RRAD, RTL1, RYR1, S100A2, SBK2, SBK3, SCN5A, SEMA3E, SEMA4B, SEMA6A, SERPINI1, SESN2, SGCA, SHD, SLC16A14, SLC1A3, SLC43A2, SLFN5, SOD2, SOX6, SOX8, SPAG1, SPATA18, SPN, SPTBN5, SYNC, SYNE3, SYNPO2L, SYT16, TAMALIN, TCTN2, TES, TFAP2A, THEM5, TIE1, TMIGD2, TMT1B, TNFSF10, TNFSF15, TNIP1, TNNC1, TNNI1, TNNT1, TNNT2, TOX, TP53INP1, TRIM22, TRIM54, TRIM72, TRPC6, TRPV3, TSPAN33, TTC24, TUBA4A, UNC45B, UTS2R, VCAM1, VPS37D, VWA5B1, WNT10A, WNT16, WNT2, WNT9A, XIRP1, ZDHHC23, ZNF599
Column: mmc2.xlsx-Sheet1-Supplemental_Table_3_Deferentially_regulated_genes_detected_by_RNAseq_Related_to_Figure_2
Caption: Table S3. Deferentially regulated genes detected by RNAseq, related to figure 2

Paper: PMC8102911
